Gene lists read by software from the paper's tables and supplementary files (Rummagene). Names were converted to human gene symbols, whatever the organism studied; row order is not kept.

Genes (7): TRPA1, ASCL1, HTR3A, CDH1, TLR4, HTR2B, ANO1
Column: pnas.2409754122.sapp.pdf-0-Gene

Paper: PMC12037003
